Gene lists read by software from the paper's tables and supplementary files (Rummagene). Names were converted to human gene symbols, whatever the organism studied; row order is not kept.

Genes (8): ATF2, FOXO4, HLF, PBX1, POU3F2, SRY, STAT6, USF1
Column: 12864_2013_Article_5540.nxml--Name
Caption: TFs before and after KSHV reactivation are listed in Tables 1, 2, 3 and **4**  Top 20 potential SUMO-2/3 targeting TFs after KSHV reactivation12 hSTAT1ETS1PBX1ATF2CREB1GABPA/NRF-2ELK1IRF-1STAT6FOXO4NFATC1/2/3/4ARID5B/MRF2IRF-2SRYHLFIRF-7MEF2AGATA1POU3F2USF1

Paper: PMC4046822
